Paper: PMC4208652
Source: Rummagene, which extracts columns of genes from supplementary tables. Genes are given as human symbols even where the study used another organism, and not in the table's order.

Column: phy2-2-e12047.pdf-7-SCMH1
Genes (15): TBX4, TRIP11, TRIM25, TMED3, SF3B4, SCUBE3, TGS1, TBX2, ZBTB38, SV2A, TCP11, SOCS2, DYNC2I1, SH3GL3, SPAG1

Column: phy2-2-e12047-s1.xls-Table_S1-Unnamed_1
Caption: Table S1. CpG islands in human height-associated genes transcribed regions  Click here for additional data file
Genes (73): ZNF462, HMGA2, CPSF2, TBX4, ZBTB38, GNA12, CRLF3, SF3B4, ADAMTSL3, ADGRG6, TRIP11, FUBP3, LYAR, PEX1, SPAG1, CDK6, IHH, DNM3, RBBP8, ATAD5, TBX2, LTBP1, LBH, RAB40C, H1-3, NCAPG, TCP11, CHCHD7, PAPPA, TRIM25, BMP2, SCMH1, SCUBE3, SDR16C5, SV2A, PENK, DLEU7, COLGALT2, DEF6, EFEMP1, PTCH1, DGKE, LCORL, TGS1, ZNF678, GPAT4, FBP2, LYN, ATXN3, COIL, ACAN, TMED3, ADAP2, RNF135, ANKS1A, ANAPC13, GATAD1, ZNF76, LIN28B, PRKG2, RPS20, MTMR11, DYNC2I1, SH3GL3, PEX2, E4F1, PNPT1, DYM, ZFHX4, BCAS3, ADAMTS17, BMP6, NACA2

Column: phy2-2-e12047-s2.xls-Table_S2-Unnamed_1
Caption: Table S2. CpG islands in human height-associated genes - UCSC Genome Browser algorithm  Click here for additional data file
Genes (82): SH3GL3, RPS20, DNM3, IHH, TCP11, NKX2-1, CHCHD7, RNF135, HHIP, ANAPC13, ADAP2, BCAS3, SDR16C5, GRB10, LBH, LTBP1, BMP6, TRIP11, COIL, BMP2, ZFHX4, CABLES1, SF3B4, MOS, PNPT1, CRLF3, ZNF76, LYN, PRKG2, ACAN, LYAR, FBP2, MTMR11, H1-3, TGS1, PEX2, DLEU7, ATXN3, FUBP3, DCC, SPAG1, TBX4, ZNF678, RBBP8, GPAT4, GNA12, SV2A, TMED3, ZBTB38, PLAG1, ZNF462, DYM, PEX1, COLGALT2, SCMH1, DGKE, HMGA1, ADGRG6, ANKS1A, NCAPG, SCUBE3, GATAD1, ADAMTSL3, EFEMP1, CPSF2, DEF6, LCORL, DOT1L, NACA2, TBX2, E4F1, HMGA2, PAPPA, ATAD5, PENK, TRIM25, LIN28B, CDK6, PTCH1, RAB40C, DYNC2I1, ADAMTS17

Column: phy2-2-e12047-s3.xlsx-Table_S3-Table_S3_Structural_an_functional_features_of_DNA_methylation_in_height-associated_genes; phy2-2-e12047-s3.xlsx-Table_S3-Unnamed_5
Caption: Table S3. Structural an functional features of DNA methylation in height-associated genes  Click here for additional data file
Genes (85): ZNF678, LYN, SH3GL3, ANKS1A, H1-3, ADAMTS17, DCC, LYAR, CDK6, COIL, LIN28B, LCORL, TBX2, NOG, SPAG1, RNF135, CPSF2, ZNF462, PEX1, RAB40C, NACA2, SCMH1, BCAS3, ATXN3, MTMR11, MOS, GPAT4, ADAP2, SOCS2, CABLES1, SV2A, TGS1, E4F1, RBBP8, DEF6, TCP11, GRB10, SDR16C5, ACAN, SF3B4, CHCHD7, DNMT3A, ANAPC13, EFEMP1, PRKG2, PTCH1, DYNC2I1, DNM3, HHIP, ADGRG6, BMP6, HMGA2, PEX2, ADAMTSL3, TRIM25, ZNF76, CRLF3, RPS20, PAPPA, PENK, HMGA1, GATAD1, TMED3, FBP2, IHH, FUBP3, ZFHX4, BMP2, TBX4, SCUBE3, LBH, DLEU7, ZBTB38, ATAD5, GNA12, DYM, COLGALT2, NCAPG, FBLN5, LTBP1, TRIP11, DOT1L, PNPT1, DGKE, PLAGL1
